Paper: PMC12174533
Gene lists read by software from the paper's tables and supplementary files (Rummagene). Names were converted to human gene symbols, whatever the organism studied; row order is not kept.

Column: APJCP-26-1069.nxml-Table_2-Genes; APJCP-26-1069.nxml-Table_3-Gene
Genes (5): KRAS, NRAS, KIT, FLT3, HRAS
